Paper: PMC3202795
Source: Rummagene, which extracts columns of genes from supplementary tables. Genes are given as human symbols even where the study used another organism, and not in the table's order.

Column: msb201156-s2.xls-Human_Comparison-Unnamed_1
Caption: DataSetGene expression data
Genes (69): ACO2 ADSS2 GSR BPGM PAICS PFKL ALDOA OGDH ADSL GSS TPI1 LDHB IDH2 IDH3A IMPDH2 GART CAD PDK2 GOT1 GSTM2 DLD LDHA SRM SLC16A1 PDK4 PDHX IDH3G GCLM SUCLA2 DLAT ENO3 HK1 PFAS PPAT GMPS ADPGK PRPS1 PGK1 SUCLG2 SDHA PDHA1 PFKFB2 IDH1 ADA PRPS2 IMPDH1 IDH3B GSTM5 APRT PDK3 PFKFB3 HK2 PDK1 CS ATIC PFKP SDHD GSTM1 ENO2 PKM GCLC NT5C PFKFB1 MDH2 XDH GFPT1 PFKM ENO1 SUCLG1
